Paper: PMC12615305 (part 2 of 2)
Source: Rummagene, which extracts columns of genes from supplementary tables. Genes are given as human symbols even where the study used another organism, and not in the table's order.

Column: mmc5.xlsx-2321_quantified-Unnamed_1
Genes (805): A2M AAK1 ABCA12 ABCA8 ABCC4 ABI3BP ACE ACP2 ACSL5 ADAD2 ADAM10 ADAM9 ADAMTS12 ADAMTSL4 ADAR ADCY2 ADCY9 ADGRF5 ADGRL2 ADHFE1 ADNP2 AFF2 AFM AGTPBP1 AHSA1 AHSG AKAP9 ALKBH3 ALOX5 ALPK1 AMIGO1 AMIGO3 ANGPTL2 ANK3 ANKLE2 ANKRD60 ANO3 ANO6 ANPEP AOC3 AP3M1 APC APCS APMAP APOB APOH APOM ARHGAP10 ARHGAP12 ARHGAP24 ARHGAP42 ARHGEF37 ARMC5 ARMC8 ART4 ASAH1 ASIC5 ASPH ASPM ASPN ATAT1 ATF7IP ATF7IP2 ATG16L1 ATG2B ATP10D ATP13A5 ATP4A ATP6AP1 ATP8A2 ATP9B ATRN ATRNL1 ATXN1 AZU1 B3GNT7 BBS9 BCAM BCKDK BDH1 BFAR BGN BICDL1 BMP1 BRCA2 BRD10 BRF1 BST1 BTBD18 BTBD8 BTD BUD13 C12orf71 C14orf93 C18orf32 C1QTNF2 C2 C3 C3orf49 C4A C4BPB C6 C7 C7orf57 C8A C9 CACNA2D1 CAMSAP2 CAPN1 CASP8AP2 CCDC110 CCDC125 CCDC169 CCDC171 CCDC18 CCDC80 CCDC88A CCNI CCP110 CD109 CD163 CD274 CD276 CD34 CD36 CD38 CD47 CD59 CD63 CD68 CD74 CDC123 CDH11 CDH13 CDH17 CDH3 CDKL2 CDY1 CEACAM1 CEACAM5 CELA3A CELA3B CELSR3 CEMIP2 CENPE CEP104 CEP350 CES1 CFAP44 CFAP47 CFAP54 CFAP58 CFAP61 CFB CFH CFHR2 CFI CGNL1 CHAF1A CIT CLPTM1 CLPTM1L CLU CLUL1 CMYA5 CNDP1 CNN1 CNN2 CNTN3 CNTNAP1 COCH COL12A1 COL14A1 COL1A1 COL3A1 COL5A1 COL6A1 COL6A2 COL6A3 COL6A6 COL7A1 COLGALT1 CORO2A CP CPN2 CPO CPVL CRB1 CREG1 CRELD2 CSF1 CSF2RA CSTF1 CTSA CTSC CTSD CTSL CUL7 CUX2 CWF19L2 CXorf58 CYB5B CYP11A1 CYP4B1 CYTH3 DCLK2 DCLRE1A DCN DDX10 DDX11 DDX4 DMD DNAAF3 DNAH3 DNAH9 DNAI4 DNM3 DOCK8 DOP1B DPEP1 DPY19L4 DSC2 DST DTHD1 DZANK1 ECE1 EDEM3 EEA1 EEF1A2 EFCAB14 EFCAB3 EFCC1 EGF EGFR ELANE ELOVL7 EMC1 EMILIN1 EN2 ENC1 ENPP4 ENTPD1 EOGT ERAP2 ERCC6L2 ERLIN1 ERO1B ESYT2 EXOSC8 EYS F11 FADS3 FAM193A FAM234B FAN1 FANK1 FBLN1 FBLN5 FBN1 FBXL14 FBXO10 FBXO9 FCGBP FGB FGFR1 FGG FGL2 FKBP10 FKBP8 FLNC FN1 FRMPD4 FSD1L G6PC2 GAA GARIN4 GDA GDPD1 GGH GLA GLB1 GLG1 GLMP GLRA2 GNL3L GNPTAB GNS GOLGA2 GOLM1 GOLM2 GORASP2 GP2 GPNMB GPR35 GPR83 GPRC6A GPRIN1 GRHL2 GRIK3 GRIN2B GRIN3A GRK3 GRM3 GRM6 GRSF1 GSTT4 GTF2I GUCY2C GUSB GZMA HAPLN1 HAUS3 HBS1L HECTD1 HERC1 HES5 HEXA HIVEP3 HLA-DRA HMCN1 HMCN2 HMGCL HNRNPCL1 HNRNPCL2 HOXA1 HOXD1 HP HPX HRG HSP90B1 HSPA13 HSPA14 HSPG2 HYOU1 IARS2 IFIH1 IGF2R IGFALS IGSF10 IKBIP IL20RA IL4I1 IMPG1 INSRR IRF2BP2 ITGA1 ITGA10 ITGA11 ITGA2 ITGA3 ITGA5 ITGA6 ITGA7 ITGAL ITGAM ITGAV ITGAX ITGB1 ITGB2 ITGB3 ITGB5 ITIH1 ITIH2 ITIH4 JCHAIN KATNBL1 KCNA10 KCND3 KCNH2 KCNH4 KCNMA1 KCNS2 KCTD2 KIF20B KIF22 KIF5B KIR2DS5 KLC4 KLF10 KLKB1 KMT2D KNG1 KNSTRN KRT35 KRT77 LAMA2 LAMA3 LAMA4 LAMA5 LAMB1 LAMC1 LAMP1 LAMP2 LCN2 LGALS3BP LGALS9C LGMN LIPA LIPC LMBRD1 LMO7 LRBA LRFN5 LRG1 LRP1 LRPAP1 LRRC19 LRRC32 LRRC9 LRRN3 LRTM3 LSAMP LSR LTB4R LTBP2 LTF LUM M6PR MACF1 MAG MAGED1 MAK MAN2B1 MAP1S MAP3K2 MARK4 MAST4 MCAM MDFIC2 MEIKIN MFAP4 MFAP5 MFGE8 MGAT4C MIA3 MID1 MKI67 MMP27 MORC1 MPIG6B MPO MRC1 MRC2 MRE11 MRPL16 MTDH MTMR12 MTPAP MUC15 MUC5B MXRA5 MYBBP1A MYCBP2 MYH11 MYL12B MYO5C MYORG NAA40 NAAA NAGA NAXD NCKAP5L NCLN NCOA3 NCOA7 NCOR1 NCOR2 NCSTN NDRG2 NDUFB1 NEBL NECTIN1 NEDD4L NEURL4 NINL NKTR NLRP14 NOMO3 NOP58 NPHP3 NPTN NRCAM NTRK1 NUDT12 NUP107 NUP210 NUP50 NWD1 OAS2 OAT OLFM4 OLFML1 OLFML3 OMD OR10A2 OR6B1 ORC1 ORM1 OVCH1 P2RX4 P2RX7 P4HA1 P4HA2 PARP14 PARP6 PAX6 PCCB PCLO PCNX1 PCSK5 PCYOX1 PDE1C PDE6C PDGFC PDIA2 PDZD8 PECAM1 PEX3 PFAS PGAP6 PGLYRP2 PHEX PHF20 PIGR PIGS PIK3R2 PIM1 PITPNM3 PIWIL2 PKD1 PKIA PKP2 PKP4 PLA2G15 PLBD1 PLBD2 PLCE1 PLD3 PLEC PLOD1 PLOD2 PLOD3 PLXNA2 PLXNC1 PNLIPRP2 PODN POGLUT1 POGLUT3 POLD2 POLG2 POLR2D PON1 PON2 POSTN PPM1K PPP2R3A PPT1 PRAG1 PRAMEF25 PRDM14 PRDM9 PSAP PSMD12 PTGDR PTGDS PTGS1 PTPN13 PTPN22 PTPRB PTPRC PTPRK PTPRO PTTG1IP PTX3 PUS7 PXDN PXDNL QRFPR RAB21 RAB30 RAB41 RAB5B RABGAP1 RAD17 RANBP2 RANBP3L RASA1 RASGRF1 RB1 RBBP5 RBM14 RBM15 RBM33 RBM34 REPS1 RFT1 RINT1 RMC1 RNASE11 RNASET2 RNFT1 RP1 RPN1 RPS6KA4 RPS6KC1 RRAGD S1PR4 SACS SAMD9L SAP30 SARS2 SCARA3 SCARB2 SCN1A SCN3A SEL1L SEMA3D SENP7 SERPINA1 SERPINA3 SERPINA4 SERPINA5 SERPINA6 SERPINA7 SERPINC1 SERPIND1 SERPING1 SERPINH1 SETD1B SETD2 SETX SGCB SGCE SGSH SHBG SHROOM3 SIAE SIPA1L1 SKAP1 SKIL SLAMF6 SLC35C1 SLC44A4 SLC6A5 SLFN12L SLIT1 SLIT2 SLIT3 SLX4 SMC2 SMC5 SMG8 SMOC2 SNX19 SOD3 SORBS3 SORCS2 SORL1 SOX3 SOX6 SPAG17 SPAG9 SPATA1 SPATA31D3 SPATA32 SPDL1 SPEF2 SPICE1 SPINK5 SPMIP2 SPON1 SPPL2A SPTAN1 SRBD1 SRGAP3 SRL SSR1 SSR2 ST14 STEAP2 STIM1 STIP1 STPG2 STRC STT3A STT3B STX19 STX2 SULF1 SUMF1 SUN1 SUN2 SYDE2 SYNE2 SYNJ2 SYNPO2 SYPL1 SYT17 TAF4B TBC1D31 TBKBP1 TBL2 TBR1 TBX22 TCN1 TDP1 TDRP TENM4 TF TGM1 TGM4 THAP11 THBS1 THSD4 THUMPD3 THY1 TIMELESS TJP1 TLR9 TM9SF3 TMEM131 TMEM131L TMEM178A TMEM181 TMEM245 TMEM74 TNC TNFSF15 TOP1 TOP2B TOPBP1 TOR1B TOX3 TP53BP2 TP53TG5 TPBG TPSB2 TPST1 TRAK2 TREH TREX1 TRHDE TRIM31 TRIM42 TRIM7 TRIP12 TRPS1 TSHR TSPAN8 TTC5 TTN TXNDC15 UACA UBR5 UCK2 UGGT1 UGGT2 UGP2 UGT1A9 UPP1 USH2A USP24 USP37 USP7 USP9Y UST UTP20 UTRN UVRAG VCAN VHLL VPS13C VRK3 WDR44 WDR76 WDR87 XPO7 ZACN ZBTB40 ZBTB5 ZC3H6 ZCCHC4 ZEB2 ZFP28 ZFP69B ZGRF1 ZNF23 ZNF280C ZNF451 ZNF510 ZNF616 ZNF622 ZNF623 ZNF675 ZNF714 ZNF727 ZNF75D ZNF79 ZNF836 ZNF841 ZNF846 ZNF880 ZNF91 ZSCAN10 ZSCAN32

Column: mmc5.xlsx-Fig_3C-Unnamed_3
Genes (446): A2M AAK1 ABCA8 ABCC4 ABI3BP ACE ACP2 ACSL5 ADAM10 ADAM9 ADAMTSL4 ADAR ADGRL2 AFM AHSA1 AHSG AKAP9 ALOX5 ANGPTL2 ANK3 ANKLE2 ANO6 ANPEP AOC3 AP3M1 APCS APMAP APOB APOH APOM ARHGAP10 ARHGAP12 ARHGEF37 ARMC8 ASAH1 ASPH ASPN ATG16L1 ATG2B ATP6AP1 ATP9B ATRN AZU1 B3GNT7 BCAM BCKDK BDH1 BGN BST1 BTD C18orf32 C2 C3 C4A C4BPB C6 C7 C8A C9 CACNA2D1 CAPN1 CCDC80 CCDC88A CD109 CD163 CD276 CD34 CD36 CD38 CD47 CD59 CD63 CD74 CDC123 CDH11 CDH13 CDH17 CEACAM5 CELA3A CELA3B CEMIP2 CES1 CFB CFH CFHR2 CFI CGNL1 CIT CLPTM1 CLPTM1L CLU CNDP1 CNN1 CNN2 COCH COL12A1 COL14A1 COL1A1 COL3A1 COL5A1 COL6A1 COL6A2 COL6A3 COL6A6 COL7A1 COLGALT1 CORO2A CP CPN2 CPVL CRELD2 CSTF1 CTSA CTSC CTSD CUL7 CYB5B DCN DDX10 DMD DOCK8 DOP1B DPEP1 DSC2 DST ECE1 EDEM3 EEA1 EEF1A2 EFCAB14 EGFR ELANE EMC1 EMILIN1 ENPP4 ENTPD1 EOGT ERAP2 ERLIN1 ERO1B ESYT2 EXOSC8 F11 FBLN1 FBLN5 FBN1 FCGBP FGB FGG FGL2 FKBP10 FKBP8 FLNC FN1 GAA GDA GDPD1 GGH GLA GLB1 GLG1 GNL3L GNPTAB GNS GOLGA2 GOLM1 GOLM2 GORASP2 GP2 GPNMB GRSF1 GTF2I GUCY2C GUSB GZMA HBS1L HECTD1 HERC1 HEXA HLA-DRA HMCN1 HMGCL HP HPX HRG HSP90B1 HSPA13 HSPA14 HSPG2 HYOU1 IARS2 IFIH1 IGF2R IGFALS IKBIP IL4I1 IRF2BP2 ITGA1 ITGA11 ITGA2 ITGA3 ITGA5 ITGA6 ITGA7 ITGAL ITGAM ITGAV ITGAX ITGB1 ITGB2 ITGB3 ITGB5 ITIH1 ITIH2 ITIH4 JCHAIN KIF5B KLC4 KLKB1 KNG1 LAMA2 LAMA3 LAMA4 LAMA5 LAMB1 LAMC1 LAMP1 LCN2 LGALS3BP LGMN LIPA LMBRD1 LMO7 LRBA LRG1 LRP1 LRPAP1 LSAMP LSR LTBP2 LTF LUM M6PR MACF1 MAN2B1 MAP1S MAP3K2 MCAM MFAP4 MFAP5 MFGE8 MIA3 MID1 MPO MRC1 MRC2 MRE11 MRPL16 MTDH MTMR12 MTPAP MUC5B MXRA5 MYBBP1A MYCBP2 MYH11 MYO5C MYORG NAAA NAGA NAXD NCLN NCOR1 NCOR2 NCSTN NDRG2 NDUFB1 NEDD4L NOP58 NPTN NRCAM NUDT12 NUP107 NUP210 NUP50 OAS2 OAT OLFM4 OLFML1 OLFML3 OMD ORM1 P2RX4 P4HA1 P4HA2 PARP14 PCCB PCYOX1 PDIA2 PDZD8 PECAM1 PEX3 PFAS PGLYRP2 PIGR PIGS PIK3R2 PKP2 PKP4 PLA2G15 PLBD1 PLBD2 PLD3 PLEC PLOD1 PLOD2 PLOD3 PLXNA2 PLXNC1 PNLIPRP2 PODN POGLUT1 POGLUT3 POLD2 PON1 PON2 POSTN PPT1 PSAP PSMD12 PTGS1 PTPRC PTPRK PTX3 PUS7 PXDN RAB21 RAB30 RAB5B RABGAP1 RANBP2 RASA1 RB1 RBBP5 RBM14 RBM15 RBM34 REPS1 RFT1 RINT1 RMC1 RNASET2 RPN1 RPS6KA4 SAMD9L SARS2 SCARB2 SEL1L SERPINA1 SERPINA3 SERPINA4 SERPINA5 SERPINA6 SERPINA7 SERPINC1 SERPIND1 SERPING1 SERPINH1 SGCB SGCE SGSH SHBG SHROOM3 SIAE SIPA1L1 SKAP1 SLC44A4 SLIT2 SLIT3 SMC2 SMC5 SMG8 SOD3 SORBS3 SORCS2 SORL1 SPAG9 SPON1 SPTAN1 SRBD1 SSR1 ST14 STEAP2 STIM1 STIP1 STT3A STT3B STX2 SULF1 SUMF1 SUN1 SUN2 SYNE2 SYNPO2 SYPL1 TBL2 TCN1 TDP1 TF THSD4 THUMPD3 THY1 TJP1 TM9SF3 TMEM131 TMEM181 TMEM245 TNC TOP1 TOP2B TOR1B TP53BP2 TPBG TREX1 TRIP12 TSPAN8 TTC5 TTN UACA UBR5 UGGT1 UGGT2 UGP2 UPP1 USP24 USP7 UTP20 UTRN UVRAG VCAN VPS13C WDR44 XPO7 ZEB2 ZNF451 ZNF622

Column: mmc6.xlsx-eCCA_Diff_Glycopeptides_3F-Unnamed_3
Genes (66): A2M ADAM10 AFM ANPEP APCS APMAP ASAH1 ATP6AP1 BGN C4A CEACAM5 COL14A1 COL6A2 COL6A3 COL6A6 CTSA CTSD DCN DMD DOP1B EEA1 EGFR ENPP4 ENTPD1 EOGT ERLIN1 FBN1 FGB FGG GDA GUSB HEXA HLA-DRA HYOU1 ITGA3 ITGB3 ITIH2 LAMA3 LAMP1 LIPA M6PR MYO5C NAGA NCSTN NPTN PCYOX1 PDIA2 PFAS POSTN PPT1 RASA1 RBBP5 SAMD9L SARS2 SERPINA1 SERPIND1 SIAE SLIT2 SSR1 STT3B TCN1 TMEM181 TMEM245 TTN UGGT1 ZNF622

Column: mmc6.xlsx-eCCA_Diff_Glycopeptides_3F-Unnamed_12
Genes (21): ACSL5 BDH1 CCDC80 DOP1B DST ERLIN1 GDA IFIH1 LMO7 LSR MAP1S NCSTN OLFM4 PCCB PFAS PIGR PLBD1 SLC44A4 SMC5 UTP20 ZEB2

Column: mmc6.xlsx-iCCA_Diff_Glycopeptides-List_of_112_upregulated_N-glycopeptides_in_iCCA_reported_by_Li_et_al
Genes (38): C6 CD47 CD63 CLU COL3A1 COMP CP DSC2 EPN3 FMOD FN1 HNRNPLL HSPG2 ITGA1 ITGAM ITGAV ITIH3 LAMC1 LAMP1 LAMP2 LUM MEIOB MXRA5 NCOA1 NSD1 ORM1 PLOD1 RCN3 SERPINA1 SERPINC1 SERPIND1 TF TFRC THBS1 THBS2 VCAN VTN ZNF473

Column: mmc6.xlsx-Fig3E-Unnamed_2
Genes (11): ASAH1 ATP6AP1 CTSA CTSD GUSB HEXA LAMP1 LIPA M6PR NAGA PPT1

Column: mmc7.xlsx-Glycosyltransferases-List_of_213_glycosyltransferases_curated_from_Schjoldager_et_al
Genes (210): A4GALT A4GNT ABO ALG1 ALG10 ALG10B ALG11 ALG12 ALG13 ALG14 ALG2 ALG3 ALG5 ALG6 ALG8 ALG9 B3GALNT1 B3GALNT2 B3GALT1 B3GALT2 B3GALT4 B3GALT5 B3GALT6 B3GAT1 B3GAT2 B3GAT3 B3GLCT B3GNT2 B3GNT3 B3GNT4 B3GNT5 B3GNT6 B3GNT7 B3GNT8 B3GNT9 B4GALNT1 B4GALNT2 B4GALNT3 B4GALNT4 B4GALT1 B4GALT2 B4GALT3 B4GALT4 B4GALT5 B4GALT6 B4GALT7 B4GAT1 C1GALT1 C1GALT1C1 CHPF CHPF2 CHST1 CHST10 CHST11 CHST12 CHST13 CHST14 CHST15 CHST2 CHST3 CHST4 CHST5 CHST6 CHST7 CHST8 CHST9 CHSY1 CHSY3 COLGALT1 COLGALT2 CSGALNACT1 CSGALNACT2 DPAGT1 DPM1 DPY19L1 DPY19L2 DPY19L3 DPY19L4 DSE DSEL EOGT EXT1 EXT2 EXTL1 EXTL2 EXTL3 FKRP FKTN FUT1 FUT2 FUT3 FUT4 FUT5 FUT6 FUT7 FUT8 FUT9 GAL3ST1 GAL3ST2 GAL3ST3 GAL3ST4 GALNT1 GALNT10 GALNT11 GALNT12 GALNT13 GALNT14 GALNT15 GALNT16 GALNT18 GALNT2 GALNT3 GALNT4 GALNT5 GALNT6 GALNT7 GALNT8 GALNT9 GCNT1 GCNT2 GCNT3 GCNT4 GCNT7 GLCE GXYLT1 GXYLT2 HS2ST1 HS3ST1 HS3ST2 HS3ST3A1 HS3ST3B1 HS3ST4 HS3ST5 HS3ST6 HS6ST1 HS6ST2 HS6ST3 LARGE1 LARGE2 LFNG MFNG MGAT1 MGAT2 MGAT3 MGAT4A MGAT4B MGAT4C MGAT4D MGAT5 MGAT5B NDST1 NDST2 NDST3 NDST4 OGT PGAP4 PIGA PIGB PIGM PIGV PIGZ POFUT1 POFUT2 POFUT3 POFUT4 POGLUT1 POGLUT2 POGLUT3 POMGNT1 POMGNT2 POMT1 POMT2 RFNG RXYLT1 ST3GAL1 ST3GAL2 ST3GAL3 ST3GAL4 ST3GAL5 ST3GAL6 ST6GAL1 ST6GAL2 ST6GALNAC1 ST6GALNAC2 ST6GALNAC3 ST6GALNAC4 ST6GALNAC5 ST6GALNAC6 ST8SIA1 ST8SIA2 ST8SIA3 ST8SIA4 ST8SIA5 ST8SIA6 STT3A STT3B TMTC1 TMTC2 TMTC3 TMTC4 TPST1 TPST2 UGCG UGGT1 UGGT2 UGT8 UST XXYLT1 XYLT1 XYLT2

Column: mmc7.xlsx-Fig_4B_C-List_of_11_significantly_dysregulated_glycosyltransferases_in_eCCA
Genes (11): ALG6 DPAGT1 DPM1 GALNT3 GALNT4 GALNT6 GCNT1 GCNT3 GLCE MGAT5 STT3A

Column: mmc7.xlsx-TME_gene-Unnamed_2
Genes (628): ABCC4 ABCD1 ABI3BP ACAP1 ACP2 ACSM5 ACTA2 ACTG1 ACTN4 ADAM12 ADAM15 ADAM33 ADAMDEC1 ADAMTS2 ADARB1 ADCY3 ADCY4 ADCY9 ADCYAP1 ADGRE1 ADGRF5 ADGRL4 AFAP1L1 AGGF1 AICDA AKT3 ALCAM ALDH1B1 ALK ALPL AMBN AMOTL2 AMPD1 ANGPT2 ANKFY1 ANKRD55 ANTXR1 ANXA1 ANXA5 AOX1 AP1M2 APBB2 APOL3 APOLD1 APP AQP3 ARHGAP10 ARHGAP29 ARHGEF11 ARL8B ARMH3 ARSB ASGR1 ASGR2 ATF7IP ATL2 ATM ATP10D ATP2A2 ATP6V0A1 ATP6V0D1 ATP6V1B2 ATP6V1C1 B3GNT3 BCAS2 BCL2 BLK BLTP1 BST1 BTBD1 BTN2A2 BTNL8 BUD31 C19orf53 C1QA C1R C1S C3 C3AR1 CA12 CA14 CABIN1 CALB2 CAMP CANX CASP8 CAVIN2 CBLC CCDC80 CCDC87 CCDC88A CCL14 CCL22 CCN2 CCNA2 CCR2 CCR5 CCR7 CCR8 CD101 CD109 CD160 CD163 CD19 CD1C CD1D CD1E CD248 CD34 CD3E CD55 CD6 CD63 CD7 CD72 CD81 CD8A CD8B CD9 CD93 CDC14A CDC5L CDH5 CDK5RAP1 CDKN3 CDS2 CEACAM3 CEACAM8 CEP68 CERT1 CFL1 CFLAR CFP CGRRF1 CHMP7 CKAP4 CLCN5 CLCN7 CLDN11 CLDN5 CLEC10A CLEC1A CMA1 CMKLR1 CNPY3 CNPY4 COL14A1 COL1A1 COL1A2 COL3A1 COL4A1 COL5A2 COL6A1 COL6A2 COL6A3 COMMD9 COX4I1 COXFA4 CPA3 CPE CPXM1 CREB1 CREB5 CREBZF CRISPLD2 CRTC2 CRTC3 CSF2 CSF3R CTBS CTSG CWF19L1 CXCL12 CXCL14 CXCR5 CYBRD1 CYFIP1 CYLD CYP1B1 CYP4F3 DAPP1 DAZAP2 DBI DCN DDX17 DDX24 DIPK2B DNASE2B DOCK9 DPT DSC1 DYSF ECE1 ECSCR EEF1D EFNA1 EGFL7 ELK3 ELN EMCN ENPP1 ERG ESAM EWSR1 EXOC1 F13A1 F2RL3 F3 F8 FABP4 FAP FBLN1 FBLN5 FBN1 FCAR FCER1A FCER1G FCGR3B FCRL2 FCRL4 FCRL6 FDX1 FEZ1 FGF18 FGF7 FGR FHL2 FKBP15 FKBP2 FKBP4 FLI1 FLT3LG FLT4 FOSL1 FOXP1 FOXP3 FPR1 FTL FUT4 FUT5 FXYD6 FXYD7 FYB1 FZR1 G0S2 GABARAP GAGE2A GATA2 GDAP2 GDPD5 GFOD2 GFPT2 GGA1 GJB4 GLB1 GLUD1 GM2A GNG11 GORASP1 GPR146 GPR15 GPR52 GPSM3 GUSB GZMM H3C1 H4C6 HADHB HAMP HAPLN3 HAUS3 HDC HES2 HEXA HEXB HIGD2A HIVEP2 HLA-DMB HLA-DPA1 HLA-DPB1 HPGD HPGDS HPS1 HPSE HS3ST2 HSPA4 HSPB6 HSPG2 HSPH1 HTR1B HYAL2 IARS2 ICAM2 ID1 IFI16 IFNAR1 IFT38 IGF2 IGFBP5 IGFBP6 IKZF1 IL1RN IL21R IL32 IL3RA INPP4B ISLR ISM2 ITGAX ITGB4 ITIH2 JAK3 JMJD6 JOSD1 JUP KANK2 KCNJ15 KCNJ5 KDM4C KDR KIR2DL1 KIR2DL3 KIR3DL1 KIR3DL2 KIRREL3 KIT KLF12 KLRC1 KLRG1 LAIR1 LAMP1 LAMP2 LDB2 LDB3 LILRB2 LILRB4 LILRB5 LIMD2 LIME1 LIMS3 LIN28A LONRF3 LOX LPAR1 LTBP2 LTK LUM LUZP4 LYVE1 MALL MAOB MAP3K1 MAPRE3 MARCKSL1 MARCO MATN2 MBP MCM3AP MED31 MEFV MFAP4 MFAP5 MGAM MGST1 MICB MLPH MME MMP15 MMP2 MMRN1 MMRN2 MOGAT2 MPO MRC2 MS4A1 MS4A2 MS4A4A MS4A5 MSC MSR1 MTMR14 MXRA8 MYC MYCT1 MYL1 MYO9B NCKAP1L NCR1 NDUFA1 NDUFS5 NECTIN2 NFATC2IP NFATC3 NFATC4 NFKBIA NGDN NID2 NKTR NOL11 NOP10 NOS3 NPDC1 NR0B1 NTRK1 OLFML2B OLFML3 OMG OS9 P2RX7 PABPC4 PALLD PAPSS2 PCIF1 PCM1 PCNX1 PCOLCE PCSK5 PDCD6IP PDE2A PDE4B PDGFA PDGFRA PDGFRB PDGFRL PDLIM4 PDPN PHC3 PICK1 PIEZO1 PITPNA PKP4 PLA2G4C PLAC9 PLCG1 PLCL1 PLEKHM2 PLVAP PLXDC1 PNOC PNPLA6 PODN PODXL POGK POLR2J2 PPM1F PPM1H PPP4R3A PQBP1 PRCP PRELP PRG2 PRRX1 PRSS8 PRX PSG11 PSMD4 PSPC1 PTGIS PTGS1 PTPRB RAB25 RAB7A RAI14 RAMP2 RAMP3 RARA RARRES2 RASA4 RBP1 RCN3 REPS1 RGL2 RGS16 RHOJ RIN2 RNF128 RNF7 RNGTT RNMT ROBO4 RPP38 RRH RRP8 RUNX2 S100A12 S100A14 S1PR1 SCAMP2 SCARA3 SCG2 SDCBP SDS SEMA3A SERPINF1 SETD2 SETD7 SFN SGMS1 SIGLEC1 SIGLEC5 SIGLEC6 SIK1 SKI SLAMF8 SLC17A4 SLC18A2 SLC22A4 SLC24A3 SLC25A24 SLC25A37 SLC30A5 SLC31A1 SLC35E1 SLC38A7 SLC39A1 SLC66A1 SLC7A6 SLC7A7 SLCO2A1 SMAD1 SMCP SMG5 SMR3B SNRPN SNX1 SNX2 SNX5 SON SORL1 SOX5 SPATS2 SPG21 SPIB SPN SPOCK1 SPP1 SS18L2 SSR1 SSR4 ST3GAL1 STAT5A STAT5B STX16 STX18 STX4 SULF1 SVEP1 SYT15 TACSTD2 TAGLN TAL1 TBC1D5 TBC1D9B TBCD TBXA2R TCL1A TCTN2 TCTN3 TECPR2 TEK TEX264 TFEC TFPI TGFBR2 TGM2 THBD THBS2 THY1 TIE1 TIMM8A TINAGL1 TLR9 TM4SF18 TMBIM6 TMEM119 TMEM184C TMEM70 TNFAIP1 TNFRSF10C TNFRSF11A TNFRSF17 TNKS2 TOX4 TPM1 TPM2 TPP1 TPP2 TPSAB1 TPST1 TRAF3IP3 TREM2 TRIB2 TRPV6 TSLP TSPAN15 TSPAN18 TSPAN7 TSPO TXK UBA5 UBA52 UBASH3A UBXN6 ULBP1 UNC50 UPK3A USP36 USP9Y VASN VCAM1 VPS35 VPS35L VPS53 VSIG4 VWA5A VWF WDFY3 XCL1 XCL2 YBX2 ZAP70 ZBP1 ZC3H3 ZNF205 ZNF521 ZNF528 ZNF747 ZNHIT3

Column: mmc9.csv--Unnamed_3
Genes (408): ABCA13 ABCA2 ABCC1 ACP2 ACSL1 ADAM10 ADAM15 ADAM17 ADAM9 ADGRE1 ADGRE5 ADGRF1 ADGRF4 ADGRG1 ADGRG6 ADGRG7 ADGRL1 ADGRL2 AFAP1L2 AGBL1 ALCAM ANAPC1 ANKRD17 ANO6 APLP2 APMAP AREG ARHGDIB ARMC3 ARRB2 ASAH1 ASIC5 ASNSD1 ASPH ATG2B ATP10B ATP1B3 ATP6AP1 ATP6V0E1 ATP6V1C2 ATP8A1 ATRN B3GNT2 BBX BCAM BLTP1 BPNT2 BRD8 BRWD1 BSG BTN3A3 C10orf90 C1RL CACNA2D1 CCDC125 CCDC126 CCDC175 CCNC CCSER2 CD109 CD276 CD44 CD47 CD53 CD55 CD59 CD63 CD68 CD96 CDC50A CDC50B CDCP1 CDH2 CDS2 CEACAM5 CELSR1 CEMIP2 CENPF CERS2 CERS6 CFAP57 CLCN1 CLDND1 CLPTM1L CLU CNDP1 CNKSR2 CNNM4 CNTLN CNTN1 COL12A1 COL28A1 COL5A2 COL7A1 CPD CREG1 CRELD2 CTSC CTSD DENND4A DEUP1 DIAPH2 DMD DNAAF3 DNAH5 DOP1B DSC2 DSCAM DSG2 DVL3 ECE1 ECM1 EDEM3 EFNB2 EGFR EIF2AK4 ENPP4 ENTPD3 EOGT ERAP2 ERBB3 ERLIN1 ERO1A ERVV-1 F3 FADS3 FAM124B FANCA FAT1 FGB FGG FILIP1 FKBP10 FRMD4A FSCN1 FYB1 GAA GDA GGH GNS GOLM2 GPC1 GPR179 GRN GUSB GXYLT1 HCAR3 HEXA HEYL HGSNAT HLCS HMCN2 HMMR HNRNPC HP HS2ST1 HSP90B1 HSPA13 HSPG2 HYOU1 IFT52 IGF2R IGSF10 IGSF3 IL1RAPL2 IL6ST ILK IMPG1 IMPG2 ING2 INTS13 ITGA1 ITGA10 ITGA2 ITGA3 ITGA6 ITGA8 ITGAV ITGB1 ITGB5 ITGB8 ITPRIP JMJD8 KALRN KAT6B KAT7 KCTD8 KIF14 KIF15 KLB L1CAM LAMA3 LAMA5 LAMB1 LAMB3 LAMC1 LAMC2 LAMP1 LAMP2 LEMD2 LGALS3BP LILRA5 LMBRD1 LMF2 LNPEP LRP1 LRPAP1 LRRC8A LTV1 M6PR MADCAM1 MAEL MCAM MDGA2 MDM4 MEIOB MELTF MET MFAP4 MFGE8 MGAT5B MIA3 MINPP1 MPDZ MPHOSPH10 MPZL2 MYH3 NAA40 NCEH1 NCLN NCOA3 NCOA7 NCSTN NEMP1 NLRP14 NOMO3 NPC1 NPTN NRP1 NUP210 OR10A2 ORC1 OS9 OSBP OSBPL8 OSMR P4HA1 P4HA2 PCYOX1 PDE3A PDIA3 PEG3 PHLPP1 PIGS PIGT PKD2L2 PLBD2 PLD3 PLOD1 PLOD2 PLOD3 PLXNB2 PNMA3 POGLUT3 POLQ POMT1 POMT2 PON2 PPIB PPIC PPP1R7 PPT1 PRDM14 PRKCD PRKCSH PRODH PSAP PSD3 PTGFRN PTH1R PTPRB PTPRJ PTPRK PTTG1IP PTX3 PVR QTGAL RAG1 RBM43 RCN1 REV3L RGS22 RNF169 RPS6KA4 RSPH10B2 SCMH1 SCN3A SEL1L SEL1L3 SEMA3C SEMA7A SERPINA1 SETD2 SIL1 SIRPA SLC12A7 SLC25A17 SLC2A1 SLC39A10 SLC3A2 SLC40A1 SLC44A1 SLFN12 SON SORL1 SPARCL1 SPPL2A SRGAP3 SRSF2 SRSF3 SSR1 SSR2 ST14 ST3GAL1 STARD13 STEAP3 STIM1 STT3B SUCO SUMF1 SUMO1 SUN1 SUN2 SUSD2 SYDE2 SYNE1 SYNE2 SYNPO2 SYPL1 TACSTD2 TAF1 TAF1A TBC1D4 TBCEL TDP1 TENM3 TENT4A TFRC TGFB2 THBS1 THOC2 TM2D1 TM2D3 TM9SF3 TMED4 TMED9 TMEM106B TMEM126A TMEM131 TMEM245 TMEM259 TMEM26 TMEM87A TNFRSF10D TNS2 TOR1A TOR1AIP1 TOR1AIP2 TOR1B TOR3A TOR4A TPBG TPX2 TRIM46 TRIM67 TRIP13 TSN TSPAN1 TSPAN3 TUSC1 UACA UBN2 UGGT1 UGT1A9 UGT8 UNC13A UNC5C UTP20 VPS13D WDR44 WDR47 WDR86 WFS1 WNK1 XIRP2 XKR4 XNDC1N YTHDC2 ZGRF1 ZNF124 ZNF142 ZNF23 ZNF239 ZNF345 ZNF419 ZNF469 ZNF75D ZNF880
